Paper: PMC11226983
Source: Rummagene, which extracts columns of genes from supplementary tables. Genes are given as human symbols even where the study used another organism, and not in the table's order.

Column: mmc6.xlsx-gene_expression_percentages-Gene
Genes (53): B2M, CA1, CA10, CA11, CA12, CA13, CA14, CA2, CA3, CA4, CA5A, CA5B, CA6, CA7, CA8, CA9, DES, GFAP, HLA-DMA, HLA-DMB, HLA-DOA, HLA-DOB, HLA-DPA1, HLA-DPB1, HLA-DQA1, HLA-DQA2, HLA-DQB1, HLA-DQB2, HLA-DRA, HLA-DRB1, HLA-DRB3, HLA-DRB4, HLA-DRB5, INA, NEFL, NEFM, PCDHA1, PCDHA10, PCDHA11, PCDHA12, PCDHA13, PCDHA2, PCDHA3, PCDHA4, PCDHA5, PCDHA6, PCDHA7, PCDHA8, PCDHA9, PCDHAC1, PCDHAC2, PRPH, VIM
